Paper: PMC5526246
Gene lists read by software from the paper's tables and supplementary files (Rummagene). Names were converted to human gene symbols, whatever the organism studied; row order is not kept.

Column: 13075_2017_1382_MOESM3_ESM.xlsx-Sheet1-UCSC_REFGENE_NAME
Caption: A total of 47**3**  Presenting significantly differentially methylated CpG sites between AS patients and healthy controls. (XLSX 167 kb)
Genes (639): AREG IKZF4 CAPN1 COX10 VDAC2 TRIM35 FSTL4 PFKFB3 ELL2 ADGRB1 LRRN4 CEP162 CNDP1 PGS1 IGLON5 RGS6 SORCS2 NLRC4 HLA-DRB1 CBX5 RGL1 CD22 C19orf38 PATJ B3GNT2 HLA-C METTL22 CPNE2 GDF7 CUL3 VGLL4 NUCKS1 SPNS2 NRP1 AVIL TOP1MT CCDC86 TUSC2 MPO PNOC AMBRA1 SAMD11 RFTN2 DAPP1 DHODH SFTA2 ARG1 CCL25 MYL12A EEA1 SH3BP4 RPN1 NADK CAPZB CSMD1 HLA-DOB FLOT1 MAP3K11 ITGAE USP3 ANTXR1 ADAMTS1 VPS72 CERK TRPS1 MOSPD3 BORCS6 SLC9A9 SPMIP4 KLRD1 TEX2 GBE1 C12orf71 IL1R1 ELANE IL1B RUNX3 DLGAP2 PADI2 ACAD8 FBXO32 RPS6KA1 SPSB1 SMPD3 ADAT1 STK38L SPTBN1 CAPN15 FAT1 PXDC1 NME6 PTPRE NQO2 DYNC1H1 KIF13B FBXO27 FBRSL1 SP6 CREB3L2 TNFAIP8 C1orf105 PLCB2 DHCR24 FLG2 ADORA3 PIGL SEC24D KLHL35 CCNP SPIN1 NFIL3 HLA-A ZFR RFTN1 AQP9 DCAF4L1 FAM107B SRL PIWIL4 CLMP FAAH IFITM1 GIMAP4 LZTS2 RMDN1 VPS37C ARHGEF10 ADIPOR2 MBOAT2 CDKAL1 UBR3 TRNT1 RPS6KA2 KIAA0753 NADSYN1 UNKL SCIMP PITPNM2 TSPAN13 FER1L5 PRAG1 AAK1 IL18RAP SLC7A1 PHAF1 PRKRIP1 RNASE3 PLEKHH3 PCMTD1 AGO1 GCSAML TRIM31 NOP10 TAS1R2 ANKRD22 OR2T3 TMEM243 TTLL4 PIK3CG LRRK1 RFLNA LRRFIP1 EPHB3 POR SLC43A2 PDCD1 LIME1 FRY GFOD1 LAPTM4A TGOLN2 ZBTB48 ERCC3 ARRDC1 GP9 CYP27C1 SMCO4 LGALS3 WDR27 SLC26A1 SH3RF3 RGS14 DDR1 NUGGC ZC3H12A VAT1 PKD1L1 NKAIN4 MCU MINPP1 RNASE10 B3GNT3 BMPR1A DNAH17 RIN3 USP34 TNXB F10 LRG1 DEAF1 GIMAP1 ABHD5 TBC1D10B CCDC93 SLC9D1 KANSL2 LRIG1 IFRD1 HDAC4 HLA-DPB1 CYYR1 AFF1 ZMIZ1 GALNS SPIDR DENND3 SNRNP40 RASGEF1C KIAA0513 TBCD LGALSL PPFIBP2 WIPF1 TRPM2 WDFY2 PLAAT4 GALNT10 IL12RB2 SETD4 LPCAT1 UBR4 SLC33A1 FLRT2 RALGAPA2 TNNI3 DENND2D LHFPL2 RADIL C1orf21 LCN6 S100A7A POLD3 FUCA1 RASA3 SBNO2 RRM2 SMIM11 TNFRSF1B CAVIN1 CD177 SMG1 E2F1 NXPH3 LZTR1 IL2RA NRF1 S1PR2 BRIP1 CEBPE PSORS1C1 SLC45A4 ADCK5 ACTN4 KDM4A CDC42BPB MMS19 SLC10A1 SLC44A1 IL31RA TPRA1 TTLL5 DYRK4 PPIF RFX7 ANKS1A EHF HHLA1 LTBR ARHGAP15 SS18L2 KIAA1549L PLAAT2 DCUN1D2 HLA-B LOXL4 TRERF1 OR5H15 ABTB3 RAB11FIP3 CD302 RFX8 SH3BP5 STX8 NDUFA10 FOXK1 CHIC2 CFAP92 ZNFX1 PREP MLLT1 RNF144A CUL1 AHCYL1 SEC22A UAP1 CEP350 FAM162A MRO IL10 ADHFE1 TNS1 SULT6B1 CD300LB P4HB SLC12A9 LMO2 CD5L PRPF8 TRAF2 SCARB2 LRPAP1 CARS2 STK35 MANBA CPEB4 PXK KIAA0319L CLINT1 KIN DRGX TIMP2 MTG2 S100A8 PBX1 ZNF827 CTSZ CASR PRKCA COMMD3 KIAA1671 TREM2 COG3 RETREG1 S100A9 GTF2E2 BFSP2 ANKRD1 ADAP1 ESD CHMP4B ACAT1 CRADD LGR4 CCND2 KY BCL2 TMEM87A HK2 SLF1 BPIFB4 CYP1A1 TAOK3 TNFRSF21 CHST15 PRAM1 PDE4DIP OR2B11 CBS TSPAN16 EBPL DTD2 PIK3AP1 COL5A1 ITGB7 LMTK1 GRK2 H6PD EIPR1 ASCC2 ELOVL3 MCOLN2 RAB20 SLC25A24 STARD13 NIBAN1 DDAH2 MOB3A ZBTB47 SPATS1 SLC7A5 TMPRSS9 MPZL3 ESPNL C11orf42 UBASH3B COL23A1 IL21R CSTA NDUFB1 OR12D3 TSBP1 ERGIC1 KRT23 ETNK1 SPRR2D TOLLIP SLC35E2B TRIO CPSF3 ARID3A TSGA13 RAB31 KANSL1L SCHIP1 DOC2B TENT5A G0S2 ZNF727 SIK3 UACA MIER2 FAM53B HLA-DQA1 ZNF232 PGBD5 ZCCHC24 OCA2 HBE1 GNA12 TREM1 NCK1 GPSM2 DUSP5 MINDY4 IRAK2 ZNF664 FOXP1 SLC37A1 CPOX UNC79 COL28A1 C4BPA C6orf89 INPP5A UBE2O CCSER2 H2BC18 CACNA2D4 NLK ITK LRP1 SLX9 FBXL18 AMDHD1 PPP2R5E SLC51A ECE1 SLC15A4 LIPN WDR49 FCGR3B SFTPD QRICH2 JAK1 SKI SLC22A15 BHLHE40 RCAN3 SLX4 GALNT3 CERS6 TBC1D1 HEXD ZNF335 CRIM1 ACSF2 JARID2 RP1L1 ZBTB38 MEFV TTYH3 COQ8A PSMB7 RILPL1 MAP7 IFI44L TXK GATAD2B B4GALT6 ZBTB9 HHLA2 FAM194C ACSM5 JAZF1 RIC8B GNAI3 CA5A LAPTM5 APBA1 CDH13 E2F3 SEL1L XXYLT1 HFE OSBPL10 TNS3 MYADML2 MCF2L2 SPON1 ETS2 NAA25 PIK3C2B TRIM27 ZNF710 RUNX1 DCAF5 CCDC30 CCIN TK2 LIPC CPM TNFSF8 LYZL1 WDFY1 CLDN4 PDE6A DBF4B DPYSL2 TMEM100 RRM2B ASAP1 SLC25A32 MAML1 NID1 YWHAG STIMATE ARAP3 LCN2 GPR158 PDE4D MRPS23 CRISPLD2 CTSG NOTCH4 EIF4G3 TMEM63A SERGEF TM4SF20 MPPED1 NEO1 TBC1D23 DCP1A GNAI2 CALR KIF7 CYB5R2 QSER1 ATP10A FGD4 EXD3 SEMA6B ZNF516 ADAM30 ERICH1 C5orf34 HLA-DMB HSPA4L KIF21B RHEB ACTR3 POLRMT PTN LONRF1 SHANK2 HOXB3 TMEM140 PYROXD2 ECHDC3 OLR1 TK1 BRF1 STC2 N4BP1 SDC2 BFSP1 TECR EXOC4 AKNA NPFF KDM5B ANKRD11 ZNF578 CECR2 IRS2 FCER1G TNRC18 BAZ1B FOLR3 TP53RK WDR20 STK40 KCNE1 STK24 ACKR1 ADARB2 NFRKB CFAP65 NUP93 ZNF689 HLA-DQB1 TSPAN5 TTLL13 PNPLA2 RCOR1 ARHGAP31 ADSS2 PAPSS1 ANKRD33B B4GALT5 LRMDA NAPSA PLEKHA2 SLC35E3 CCL26 SERINC5 SLC27A1 SUSD6 DYDC1 ELMO1 PCSK5 RNF130 BIK MIPEP HECA CMIP GALNT2 CAPN14 GPR65 ETV7
